Paper: PMC12187939
Gene lists read by software from the paper's tables and supplementary files (Rummagene). Names were converted to human gene symbols, whatever the organism studied; row order is not kept.

Column: 44319_2025_463_MOESM1_ESM.xlsx-Table_EV1_-NRF2_signature_genes-Gene
Genes (58): GLA, SQSTM1, NEIL3, PANX2, GSR, NQO1, LRP8, GCLC, SPP1, AKR1B15, AKR1C3, AKR1B1, ABHD4, CYP4F3, G6PD, GCLM, TSKU, FTL, TRIM16, TALDO1, CBR1, KIAA0319, TXN, MAFG, ME1, GPX2, FBXW10, TXNRD1, PRDX1, HTATIP2, ABCB6, PPP2R2C, ASPH, F2RL2, UCHL1, EPHX1, PGD, AKR1B10, SLC7A11, ABCC2, UGT1A6, ALDH3A1, RSPO3, CABYR, OSGIN1, SRXN1, JAKMIP3, MGST1, PTGR1, HHIPL2, AKR1C1, KYNU, CPLX2, NR0B1, AKR1C2, ALDH3A2, CYP4F11, UGDH

Column: 44319_2025_463_MOESM7_ESM.xlsx-Signature_Genes-Gene
Genes (56): GPX2, AKR1B1, PRDX1, LRP8, CYP4F11, HHIPL2, SLC7A11, AKR1C2, UCHL1, TALDO1, TSKU, RSPO3, KIAA0319, ALDH3A1, EPHX1, SPP1, SRXN1, TXN, NR0B1, GCLC, GSR, CBR1, GLA, PTGR1, ALDH3A2, PGD, PANX2, AKR1C3, AKR1B15, FTL, HTATIP2, SQSTM1, ME1, CPLX2, ABCB6, AKR1B10, ASPH, AKR1C1, NEIL3, OSGIN1, CYP4F3, ABCC2, NQO1, CABYR, GCLM, JAKMIP3, KYNU, F2RL2, PPP2R2C, MAFG, MGST1, TXNRD1, TRIM16, G6PD, ABHD4, UGDH
